Paper: PMC10056985
Source: Rummagene, which extracts columns of genes from supplementary tables. Genes are given as human symbols even where the study used another organism, and not in the table's order.

Column: viruses-15-00745.nxml--Symbol
Caption: 104-fold increase, followed by TNF-c (Lymphotoxin beta, LTB), with a 32.8-fold change (Figure 3, **Table 1**)  Differentially expressed genes after 24 h of HBMEC exposure to MOI 0.1RP11-298I3.3ANKRD36CUSF3SMG1NFKB2ELF3EFNA1EBI3ICAM1C3NFKBIACCL2BIRC3ZC3H12ARELBAC010646.3IL6TNFAIP3TNFAIP2CXCL2TNFSF18CXCL1CXCL3CCL20PTX3LTB
Genes (24): BIRC3 NFKBIA CXCL1 ZC3H12A TNFAIP3 ANKRD36C SMG1 ELF3 IL6 RELB CCL20 LTB USF3 ICAM1 TNFAIP2 EFNA1 CXCL2 CCL2 TNFSF18 C3 EBI3 PTX3 NFKB2 CXCL3
